Paper: PMC8514782
Source: Rummagene, which extracts columns of genes from supplementary tables. Genes are given as human symbols even where the study used another organism, and not in the table's order.

Column: fphar-12-733618.nxml--Gene_name
Caption: drug-related targets and PF-related targets. The details of common target genes are shown in **Table 2**  Shared hub targets between H. cordata and pulmonary fibrosisPARP1PDE4DPDE5APLATPLAUPPARAPPARGPRKCDPRSS1PTGS1PTGS2RB1SCN5ASELESERPINA6SIGMAR1SLC37A4SLC6A4SOD1SRCTERTTHBDTLR2TNFTOP1TP53TTRTYRVCAM1VDRVEGFA
Genes (35): ABCB1, ABCC1, ABCC2, ADORA1, ADRB2, AKT1, ALOX5, APEX1, BCL2, CA4, CASP3, CASP8, CAT, CCL2, CCR4, CRYAB, CTSK, CXCR1, CYP1A1, CYP1B1, CYP2C19, CYP2C8, CYP2C9, CYP3A4, DHCR24, DRD2, EGF, EGFR, ELANE, EPHX1, F2, F3, FLT3, G6PD, GJA1

Column: fphar-12-733618.nxml--Gene_name_1
Genes (35): GSR, GSTM1, GSTP1, HMGCR, HMOX1, HSD11B1, HSP90AA1, HTR2B, ICAM1, IFNG, IGF1R, IL1B, IL2, IL6, INS, INSR, JAK1, JAK2, JUN, KDR, MAPK1, MAPK14, MET, MMP1, MMP12, MMP2, MMP3, MMP9, MPO, MYLK, NOS2, NOX4, NR3C1, NR3C2, P2RX7

Column: fphar-12-733618.nxml--Gene_name_2
Genes (31): PARP1, PDE4D, PDE5A, PLAT, PLAU, PPARA, PPARG, PRKCD, PRSS1, PTGS1, PTGS2, RB1, SCN5A, SELE, SERPINA6, SIGMAR1, SLC37A4, SLC6A4, SOD1, SRC, TERT, THBD, TLR2, TNF, TOP1, TP53, TTR, TYR, VCAM1, VDR, VEGFA
